Paper: PMC13623629
Gene lists read by software from the paper's tables and supplementary files (Rummagene). Names were converted to human gene symbols, whatever the organism studied; row order is not kept.

Column: 41598_2026_56019_MOESM2_ESM.pdf-0-Gene
Genes (6): ALPL BGLAP BMP2 RUNX2 SP7 SPP1
